Paper: PMC7881593
Source: Rummagene, which extracts columns of genes from supplementary tables. Genes are given as human symbols even where the study used another organism, and not in the table's order.

Column: 12943_2021_1327_MOESM2_ESM.xlsx-Table_S7-Gene_Region_Info; 12943_2021_1327_MOESM2_ESM.xlsx-Table_S7-Unnamed_5
Caption: patients and 5 healthy subjects, in both single-plex and multi-plex runs (S1, M1 and M**2**)  Additional file 2: Supplementary tables. Spreadsheet file including analyzed data and statistics. Table S1. Case series and run statistics. Table S2. Performance of NanoGLADIATOR pipeline in “nocontrol” and “paired” mode. Table S3. Correlation of Illumina and Nanopore results. Table S4. Sensitivity, Specificity, Accuracy and Precision test of Nanopore approach. Table S5. Correlation of Nanopore results: subsampled BAMs (2 M reads) Vs full BAMs (“nocontrol” and “paired” mode). Table S6. Correlation of Illumina results: paired-end Vs single-end, and subsampled BAMs (2 M reads) Vs full BAMs. Table S7. Genes and genomic regions CNV results. Table S8. CNV detection performance at different tumor fractions
Genes (59): ABL1, AKT1, ALK, APC, ATM, BCL11A, BRAF, BRCA2, CCND1, CDH1, CDKN2A, CSF1R, CTNNB1, EGFR, ERBB2, ERBB4, FBXW7, FGF10, FGFR1, FGFR2, FGFR3, FHIT, FLT3, GNA11, GNAQ, GNAS, HNF1A, HRAS, IDH1, IL7R, JAK2, JAK3, KDR, KIT, KRAS, MET, MLH1, MPL, MYC, NOTCH1, NPM1, NRAS, PDGFRA, PIK3CA, PTEN, PTPN11, RASSF1, RB1, RET, RICTOR, SMAD4, SMARCB1, SMO, SOX2, SRC, STK11, TERT, TP53, VHL
